Source: Rummagene, which extracts columns of genes from supplementary tables. Genes are given as human symbols even where the study used another organism, and not in the table's order.

Genes (2298): GABARAPL2, PTAFR, GGTA1, STAT6, NAA38, CRYBG3, CEP128, TNFRSF18, TPI1, WDR5B, PLSCR4, NPM1, PPFIBP2, HGH1, CTSC, SPECC1L, MSANTD2, VDAC1, PPP2R1A, PBRM1, BCL3, DIABLO, RPL10A, PARP10, SCAPER, NONO, ATP5F1A, IL12RB2, PSME1, CCDC93, AHSP, ENTPD6, YIPF3, SLC2A1, GOLIM4, GLYCTK, GCC2, DPP9, FRYL, SANBR, POLR2E, SYNE1, BUB3, PCOLCE2, EHMT1, CLP1, PFDN1, ZNF652, RANGRF, TMC5, UBA1, ARHGAP12, LYST, ATG10, RNF220, GNB1, CPSF4, PRDM2, TSG101, IRF9, KLHL13, ARID5A, HMOX1, AGBL3, RELB, LRPAP1, CORO1C, LRTM3, MYNN, HIPK3, CFAP157, EEFSEC, CEP19, ENSA, MED23, EXOC4, HADH, SHC1, CLTA, ARHGEF2, SEPHS2, SGTA, KANSL1L, MFSD12, ACAD11, RDX, GTF2F1, PMPCA, RUVBL2, RIN2, DOT1L, TEFM, FAU, GNB1L, UBE2W, SLC25A3, SRC, TMEM170B, ZEB2, PLP1, PLEKHA5, SLAMF7, SEC61G, ZDHHC21, TMEM39B, UBTF, RACK1, HAVCR2, COMMD4, SMARCB1, MRNIP, TTC39A, CATSPER3, HSPA5, DECR1, RPL11, PDCD1LG2, ARF4, PDCD2, PLEKHO1, UBB, RAB11FIP5, CMKLR1, FRY, NEDD4L, CD28, TMEM185A, CARM1, TLK1, TARBP1, MOB3C, CPAP, ARHGAP24, LRMDA, GPR31, ATP6V0A1, ASXL2, DPH2, ZNF454, ASPRV1, TRIR, NUDT16L1, PALD1, UBE2N, PSMA1, GMIP, TRIM28, VAV1, ARL2, STK40, EHD4, MFSD6, SMYD5, ERC1, WDR41, TOGARAM1, SUPT6H, PLA2G7, TLNRD1, TENT4A, NIBAN2, ZNF304, PKD1L1, FZD9, CNIH1, CHMP2A, NT5C3A, ADPRS, SIMC1, TMEM67, GUCD1, ATP5PO, ANKRD13C, VSIG4, ICE2, TEDC1, FIBP, NFKBIA, VPS28, RPL18A, FAT1, RPUSD2, DIXDC1, WDR46, DUSP5, MTG2, OAF, TMLHE, RASSF7, PNISR, CAPZB, DEF6, LMNA, MRPL52, NACC1, IFIT2, IFT38, PIGC, ESRRA, PPIA, CLEC7A, REEP4, GPR22, NOP9, BRWD1, ZNF414, RPS8, L3MBTL3, PPP1R12C, EXOC6B, ACTG1, WDR83OS, IGFBP7, CSNK2B, SNX16, ZNF507, PLEKHM2, BCAP31, ZNF775, TUFM, RNF10, MRPL27, LAMP1, STXBP5, VDAC3, HIVEP3, PLIN3, SOS2, SPATA6, DYNLL1, TENM1, BLCAP, S100A4, RPL19, RTN2, GBA2, KLHDC2, DPP7, ALG3, POLR2K, GRWD1, ELL, GADD45G, ZNF638, TOMM6, SSBP4, AKAP13, CEP162, FAM8A1, PTTG1, ZFP37, PDK4, MRPL23, RRP12, UBE2V2, NEIL3, PDE2A, GCHFR, TCF7L1, TPM2, RNF169, SUN1, C1QBP, EEF1D, SIGLEC1, MPP1, EYA1, PHF21A, NR2C2AP, NELFE, NUSAP1, CCDC124, PIBF1, SREBF1, ITGA5, TMEM272, SLA, TMEM42, CCP110, LCORL, ANKRD54, TBC1D12, RAC2, RETREG2, XAB2, ITGAL, KMT2A, MROH8, SAXO6, EXOSC5, CMTM7, MRPL17, U2AF1, MCUB, RSL24D1, FBXO32, LDLR, DNMT3L, WIZ, BAG6, MRPS26, ABT1, COPRS, TOMM22, GADD45GIP1, LSM4, PRPS2, TTF2, SERTAD3, E2F4, SEMA4A, LAT2, VCPKMT, KPNA5, SNAPC2, HSD17B4, ZBTB9, ATP5MC3, MON2, PDCD2L, LRRC8D, RPS12, CLHC1, CUL4B, THRB, IDH1, RNPS1, POFUT3, GOLGB1, MAP3K4, BUD23, MKNK2, PRELID2, PRPF39, TNIP2, MMP2, AASDH, URI1, UBL5, PTPN23, MARCKSL1, PDIA4, ARRDC4, TPH2, EIF3B, INSR, CCAR1, HEXA, SDC4, TSR2, OXR1, MCM9, SRPK2, XRCC4, C1QB, ATXN7L3, BAK1, VASH2, CCN5, ARHGAP4, RBM8A, FOXC2, MSANTD7, CMPK2, HNRNPK, GUCY1B1, PSMD4, KAT6B, SERPINE1, ERAL1, PRPF19, SOS1, PHC3, PRADC1, PARP14, ILRUN, SLC25A39, TRPC4AP, COL5A2, ABHD12B, TNRC6B, SLC38A6, PLEKHO2, UBALD2, NR2C2, CRCP, CXCL11, CD177, KBTBD11, ACTA1, STAM, NAXE, CEP112, SWSAP1, SPNS1, CAPRIN2, RPL18, ZUP1, NR2F2, FUT8, FUS, DOCK7, ARL8A, ZNF436, ABCF3, CCN1, DDA1, DDX18, PPWD1, RHOC, VAPB, RMDN3, PRKCSH, RNF122, RNF125, RPS13, BHLHE41, TIMD4, CCDC9, PIM1, PYGO1, FGR, RPL21, CACNA1C, AGRN, PSMD13, FBXL12, COMT, IFI35, ERP29, NEK6, USP18, RNF126, MAD2L1BP, NOP14, PML, ZNF276, TRAPPC6B, IFT27, FANCM, MRPL54, GEMIN4, ADIPOR1, ITGB2, DRD1, RPE, TCP11L1, MRPS7, TAOK1, MTCP1, FOSL1, HGF, JOSD1, BAX, RAN, HDAC1, MRPL38, ILF3, KIZ, AAK1, GPR160, GAS2L1, SP4, SEPTIN1, RGCC, TNFRSF9, PAF1, NHERF2, LYSMD3, DHX37, IFT172, NDUFB7, SLC35A1, CXCL1, PTRH1, GNRH1, PSME2, HSPA6, KIAA1328, LAMTOR4, SPIN1, ILF2, MAFB, RPLP2, PIGB, UPRT, SLC7A5, SLC17A5, DENND6A, IL2RG, ACTA2, FRS2, STUB1, IGFLR1, KIF3B, OFD1, LITAF, RHOA, CNMD, EPN1, SBF1, DMXL2, NDUFB2, SGK3, TAF3, FLT3LG, IPCEF1, ZNF324, ATP5MK, ZFPL1, C3AR1, SNAPC3, NDUFC2, NXPH4, STRN4, XKR8, CAMK2D, TBL3, RAPH1, PKN1, PSMD2, ARHGAP30, AP5B1, B3GNT3, SACS, RPL7A, CORO1B, HOMER3, HMGN1, PHF13, LYPLA2, SENP8, BOP1, STIL, ZNF318, ZNF214, SCAF1, TSPO, HFM1, TNRC6A, ROCK1, RPS2, RALGAPA1, CCDC112, CCDC71, VAMP8, SGCB, ZBTB41, FCHO2, MTCH1, UFL1, PSMB6, THOC2, TCP11L2, ZBTB34, EEF2, UPF1, HSPA8, SFT2D1, SLC46A2, TMEM263, AADACL4, SRRT, GGH, SELENOW, PHF23, SGTB, KIF3A, RAB5C, SLC10A7, MAST2, NTMT1, SATB1, PDRG1, PSMA2, STXBP4, AKT1, NBL1, DGCR2, LPAR3, RPS3, S100A10, ZNF628, DDX54, CALR, STRN, CEP97, CDC123, CFAP20DC, UBA7, RABGAP1L, PPP1CA, ARID5B, EMSY, C2CD5, SRGAP3, CSNK1G3, SMDT1, THAP7, B4GALT5, ZNF462, ZNF81, CHCHD2, TMEM128, UBXN1, TRIM23, MOB2, ZNF546, EIF3G, MBD3, PTMA, XBP1, KIDINS220, RPL36AL, JMJD4, EPOP, PPP1R18, CREBRF, TIMM10, DNAJB5, UBE2L3, RBM45, LASP1, ATF3, GOSR2, ATP11C, RBBP6, VTI1A, MIF, PSMC2, KRT8, EGR1, PRRC2A, IFI44L, HPCAL1, TPM3, PPP1R15A, DDX59, WNT2B, CCT5, ALKBH2, SHARPIN, DCAF11, ARF5, CEP170, MRPL55, RCE1, SFMBT2, IFIH1, NAT10, CS, SELENOH, ARHGDIA, NCKAP1L, NVL, GLRX2, NDUFB9, TRANK1, EMD, ATG4B, KMT5C, BOLA2B, KCTD10, HARS1, CAPN7, MAPKAPK2, NEU1, BAIAP2L1, CHKB, NDUFAF7, DDX47, FUNDC2, ADD1, MAN1B1, SIPA1, POLR1A, R3HDM4, EIF2AK4, BMAL1, ACADM, ALMS1, RORA, ITPR2, EFHC1, FAAP100, DOK1, INVS, NCKAP5, TRIP4, APC, DCUN1D5, CDCA4, SLX4IP, TRIM72, CCDC25, MAP4K3, NOP56, IL5RA, NOC4L, APOBEC2, IL4I1, BMPR2, RAI14, TSR3, IL2RA, RAB20, SH3PXD2B, PSMC5, RUNX2, AP3S2, SF3B5, PYCR2, SNRPB, ABTB2, UBXN7, PRPF6, SDF4, TUBB1, PRDX6, CYSTM1, SLC39A3, ATM, PARP8, SYS1, DPH6, XAF1, ASNS, AP2A2, EDN1, FDPS, PIK3C2A, HNRNPM, ARF3, CLOCK, SNF8, LACTB2, WBP2, DDX49, CFAP126, APLNR, MRPS6, ALKBH5, PREX1, TIGD2, GADD45B, COPE, PSEN2, EBNA1BP2, AXL, UBE2D3, MOB1B, DRG1, SF3B4, MAN1A2, JPT1, ZNF365, SLX9, TXNDC5, ZNF565, PFDN4, HILPDA, ADCY4, AUH, RPS10, G0S2, CHCHD4, GAB1, HACL2, DHRS3, CWC25, DOLK, GOLGA4, VCP, PIGF, VARS1, UMPS, TET2, MDH2, AMPD2, GSAP, NRBP1, SLC43A2, ARMC6, FAXC, NFKB2, DPH1, POFUT2, CSRNP1, ACSL5, GAK, PIGBOS1, HTR7, RAP2B, POLK, MLST8, SH3TC1, BLOC1S1, DDX56, SLC2A6, LEAP2, RPS28, TOMM40, TAB2, RAMP2, SUCLG1, HMCES, GPRIN3, ARFGAP2, SLC3A2, MARF1, SNRPD2, MTFR1, CDC42EP2, TRMT61A, MTA1, SPINT2, HINT1, PDE8B, RPS16, RPL24, HYCC1, ST3GAL5, MGAT5B, STXBP1, METTL25, SLC9A7, MMP14, NELFB, INTS11, SMIM11, ATXN7L1, RPL28, PPME1, ZBP1, MTFP1, NBEAL1, SCYL1, FERMT3, MED29, L3MBTL2, THBS1, NSD3, ADD3, GLA, SEC61A1, GPR84, PON3, ATRN, TAP2, PSMA6, ANKRD9, TRIB1, CRADD, ZFYVE26, HNRNPC, RCAN2, TMUB1, PRMT7, SRP14, CCDC125, WBP1, ERF, TMEM179B, ORC3, SLC7A6, MRPS5, RPL15, LIMK1, MYBPC1, TBC1D32, TCF25, APPL2, BAP1, ITSN1, FLOT1, FCHSD1, HDGFL2, ESR1, U2AF1L4, PNP, U2AF2, LMBR1, YLPM1, RPS27A, CCDC97, RIGI, ANAPC11, PSMA5, PTBP1, PRRG1, POLDIP3, ARPC1B, PA2G4, EIF3K, TMED8, RAD50, MYPN, SURF2, YKT6, KLHL24, SUPT4H1, JMY, DNAJC15, PRCD, SKIC3, MAP2K7, CAP1, HSD17B10, PIK3CG, PTPN22, PCSK7, ATP5F1B, RBCK1, CLPTM1L, SYNGR2, GRINA, FTSJ3, SNX14, PDIA6, GJA1, ADRB2, DNM3, PYM1, CD79B, RND3, C1QA, MATK, GID8, EFNB1, MRPL28, ACOD1, ABHD17A, MSTO1, GNB2, MAFK, TMEM177, COPG1, POLR2L, ZNF451, THAP9, FBXL3, CEP120, TBC1D10B, CASK, FBLN2, EGLN2, CLEC1A, ETS2, ZNF180, ACTG2, ATIC, CISD3, PRKAB2, LCP1, THAP6, PCNA, TOMM7, SOCS3, CPSF6, TUBB4A, AREG, PUF60, MRPL51, MEPCE, CABYR, CHCHD1, DBI, TBL1XR1, DOHH, LRCH1, PEAK1, TIMM17B, PPRC1, HNRNPAB, SLC43A1, GPR155, PDLIM5, EIF6, MARCKS, VPS13B, DRAP1, GPI, SPATS2L, CMTM6, DNAJB2, CCT8, RSRC1, SNX12, HBEGF, RBAK, FANCC, RNASET2, KRAS, DHDDS, FTO, RFC1, C1RL, G3BP1, PRMT1, CLIC1, ATP6V1D, CHODL, DDX41, RPL10, TIMM50, DAPK3, ZFYVE9, QSER1, PPIB, RAB4B, METTL6, TP53RK, RALGPS1, RPAP2, SLF2, LONP1, RNF40, IRF3, APP, BMP1, LMF2, BATF3, TAF1B, CDKN1A, SUPT5H, RC3H1, RNF185, NHP2, TUBD1, CEMIP2, MRTO4, NAB2, MED20, GARS1, BRMS1, CNPPD1, TRIP10, BID, STRADB, CDC42SE1, USP19, PMS1, HSF1, CHCHD10, TOR3A, OTUD3, RPS6KA5, PSMB2, ALKBH6, DUOXA2, RXYLT1, PRDM10, PAN3, TNF, COLGALT2, ANO6, RAB35, TRDMT1, ARHGAP23, NR0B1, ALDOA, FCMR, LAPTM4A, PPM1M, PIH1D1, LRP10, TRAF7, ELMOD2, CD74, RAB1B, NDC80, CHI3L1, RPLP0, NFKBIB, DTYMK, CCN2, DGAT2, NRROS, NAPA, ORAI3, BIVM, MTMR9, FLRT3, SH2B2, PHRF1, EPHB3, USF1, AKNAD1, ZBTB17, RAVER1, PFAS, SLC25A51, DUS1L, RNF114, AP2A1, SLC39A13, SRGN, SKA3, NDUFA11, TIMM44, RPL34, CLEC9A, PARVB, OAS3, CXADR, PSMD3, ZNF70, LAP3, RFX3, PSIP1, PKN2, IMPG2, IL15, EML6, CEP95, SPSB1, FASN, TRMT10B, EVL, ISCA2, CNOT6L, TRMT112, TREM2, GTF2H2C, NDUFB8, ZNF572, SPPL2B, RPIA, NOB1, HERC6, TDRD5, SHQ1, PUS1, PHGDH, TOP2A, PLVAP, GLRX3, SEC61B, SP3, B3GLCT, LEMD2, SQSTM1, NOL12, ZFP28, SENP7, EIF1AD, AEN, CCDC86, MAPKBP1, NUP93, UBE2L6, PEA15, HSPH1, COL1A2, RPS19, CHPF2, FTSJ1, DCUN1D2, RBM41, UBE2Z, SEC14L1, FMNL3, SKA2, NKAP, PSMB8, TMEM250, MMP9, KIAA0586, PNPLA3, RASGEF1B, MLLT6, AGAP3, RGS18, COG5, SRBD1, GABARAP, NEMF, PGGT1B, SGSM1, ZNF354A, VAMP5, ADM, MYOM1, CNDP2, SPI1, ULK3, RPS14, TIMP3, MTHFD2, COL3A1, MXI1, MOSMO, TNFRSF25, IER2, GTPBP1, CCDC91, SCIMP, NDUFB1, PIAS4, ACTB, SAP30BP, KIAA2013, ZFP69B, PRKDC, ZNF438, KIAA0753, IFI30, RB1, ATP6V1F, TSC22D4, UBE2D2, ACKR4, PIK3AP1, ZNF213, PHIP, TNFRSF1A, PIAS2, ARRB2, PVR, CCT7, ZNF771, ZNHIT3, PPP2R5B, ZC3H12B, FBRS, ZBTB44, TCIRG1, SLC38A5, SLC25A27, RILPL2, BATF, TNPO1, COL1A1, TTC21B, CGAS, GOLM1, RPSA, NSMAF, MAP1B, CSNK1G2, CCDC85B, CYSLTR1, EIF3I, PPA1, SDF2, ST7L, CEP170B, PEX16, TMEM45B, PSMD14, BRCC3, PSMB3, NKD1, ZNF34, FGD5, NUTF2, DHPS, SULT6B1, CC2D1B, IER3, TYROBP, CD99, VDAC2, EIF4A1, CPEB3, UBE2B, CCT3, FAM241A, NECTIN2, CLUH, PTPN4, ZNF467, RCC2, ING5, B3GAT3, SNRPD3, POLD3, HMGA1, ATP6V0B, CLDN12, FBXO21, KLHL7, CP, SHISA5, TMEM50A, EIF4G1, ACSL3, HES4, ICOSLG, ANG, HELZ, HERC4, OAZ1, NCDN, MGST2, TNFRSF14, HELQ, CPEB4, MRPL21, EIF1, LRRC49, ATP6V1G1, STAT3, NLE1, TNFSF13B, ARPC4, PLA1A, COPA, ATP5F1E, ZBTB37, SELENOT, SOCS1, MRPS12, GIN1, CISH, ZMIZ1, CD40, METTL1, SVIL, B9D2, GNG2, TBC1D4, SLC25A1, YIF1A, SPRYD3, PRELID1, IRGM, AURKAIP1, TXNDC17, ZNF280D, COASY, HNRNPL, ECHDC1, RPS6, UBC, PUM3, CD82, ARAP1, CXCL6, GNAS, ZMYM2, CD68, GRAMD1B, RASAL1, EPSTI1, CEP85L, SSR4, RBM12B, PLS3, BLVRB, ZBED3, HESX1, NOP10, RAD23A, IPO4, POLR1G, DUSP6, IL15RA, TM7SF3, RO60, SEMA6A, PLK3, HERC5, MBD5, CCDC15, IRF5, NUPR2, ITGA2B, LETM1, LY6E, TNKS, DYNC2H1, B4GALT2, TBC1D8B, ATAD2B, MVD, ABHD15, ICOS, MLLT1, PRDX5, CSRP1, HEATR4, CHD6, PNPLA4, M6PR, RPL27, HMBOX1, APOO, AMDHD2, MRPL43, TBX21, GNAI2, EWSR1, SRSF4, GSDMD, TGS1, PKIG, ABHD1, RBBP4, COTL1, RMI2, APBA3, LGALS3BP, NEMP2, SDF2L1, SLC4A8, DCTN3, FOCAD, AKAP11, HSPBP1, RPL27A, AIP, FHL1, SLC6A8, MECP2, RCC1L, TXLNB, GRAMD1A, MUL1, TTLL5, TMEM201, PPP1R12B, HYOU1, CCDC57, AFF1, TMSB10, BNC2, SEM1, TBCB, MAPK9, TCTN1, EI24, CSF3R, PFKP, NOP16, PRR13, GPR157, PSAP, SERF2, PPP2R3A, LSM7, HMGN2, KNCN, RAB5IF, ACOT13, TMEM9, MGAT4A, HPRT1, APRT, ZNF391, DTWD1, SLC15A3, TLR3, CCDC22, CEP57L1, EVA1B, ANXA5, PCNX3, ERP27, NUDCD3, LRRC41, HSF5, YIF1B, CCNH, SASH3, TMEM134, STX5, PHC2, RBM3, EIF5A, HAUS5, FARSA, DLL1, AP2S1, P4HB, GTPBP6, EFTUD2, DPP3, LTBR, TMEM160, SCML4, NPLOC4, IFIT5, ATP11B, GORASP1, PGAM1, PIM2, NUDC, EIF2S1, STAG1, RPL12, EEF1A1, P2RY11, EIF4H, PIK3CA, ANAPC15, TPD52L2, MIEN1, STX19, FRAS1, SLC22A15, UBXN6, AKAP9, MS4A7, EEF1B2, MRPL49, ZCCHC4, PGM2, MARCHF6, UBE2V1, SLC11A1, PPARD, MAP2K2, ACSBG2, MYBBP1A, RSPH10B, ZGPAT, HSH2D, NADK, TLR5, ATP5MC1, SMC5, MRPL24, TIMP1, FAM111B, SGIP1, MARCHF1, GNPNAT1, CIC, SZRD1, TIMCC, PSMD8, NINJ1, SLC25A5, MYL6, IDH3B, TRPS1, FAM216A, SF3B3, LPCAT1, PLCL1, RB1CC1, DERL1, RRS1, HAGH, IFIT3, ADGRG1, ELP6, SMG5, PLSCR1, NSFL1C, GNL1, SAR1A, ZDHHC13, STARD3, DELE1, TXNDC9, CD163, RMI1, THEMIS, IGLON5, ABCC6, TRIP11, RABAC1, MRPL41, RCOR3, SSR2, MPHOSPH8, GDI1, FMNL1, LRRC59, CD86, CERS6, C1QC, COMTD1, SLC9A6, SNU13, PGAP1, RRAS, PPP1R14B, SCRN3, CCDC171, WNK2, ALK, YWHAB, KIF1B, MDFIC, TMEM140, IRAK1, IKZF2, PFKL, PIM3, IPO8, CRELD2, SET, FAM174C, SMAD5, VPS18, TMEM258, SHMT2, ARMC12, DUOX2, ZBTB20, DDX39A, MANBAL, HELB, MAP3K20, SECTM1, MCPH1, BTBD8, SMYD3, MET, ISG20L2, OASL, GAPDH, URM1, ATP5PD, DACH1, PRIMPOL, SSNA1, ICAM4, WDR1, HAVCR1, SIRT6, GLCCI1, POLR2F, SIAH2, HNRNPA0, NAPSA, BTBD7, FKBP8, GALNT3, OVCA2, PUSL1, ZNF770, DUS3L, CAPN15, ZMAT2, DNAAF9, WDR18, ECM1, BHLHE40, BRI3, NEDD4, ACAD10, MIER2, TOPBP1, TRIM36, SF3B2, MIPOL1, SNX15, CCT4, KCTD11, BNIP3, RAB43, LDHA, TAL1, PSMF1, CCDC14, CXCL10, BEND7, RASA4B, TSGA10, UBE2M, MRPS16, MMS22L, RALGAPA2, NOC2L, ICA1L, AGER, NKTR, RPL37, SURF4, CHMP7, TOLLIP, CCDC71L, TIPE2, SLC5A6, RRP7A, KPNB1, MTA2, PSMB5, SLFN11, CCDC51, EZR, CFL1, NMRAL1, DHX58, MPG, HRAS, LAMTOR1, STK38, PTMS, PTX3, DOCK11, NGLY1, TNRC6C, PHACTR2, ZNF16, MRPS18B, PGK1, DGKZ, CTSA, TRIM25, POLE4, RPS23, NOL6, ZNF487, IRF7, GLUD1, CASP8AP2, EHD1, USP49, RPS20, SYCP3, MICALL2, CD63, FXR2, DNAJC8, CHMP1A, PRKRIP1, SMYD4, DDOST, UBE3D, SCAMP3, HMMR, ELOF1, PWP2, UBR3, CDK4, TRMT1, RNF19B, POLR2H, MRPL45, HSP90AA1, PCMTD1, FDX2, SHLD2, RAB8A, ANKRD27, DGKQ, HDGF, TAPBP, GPBP1, PLCB3, ZMYND15, FZR1, HIC1, MRPS34, CDS1, DPM2, ATL1, ATRX, IGFBP2, SEMA7A, NOLC1, ISG15, GRIN3A, PGP, BTF3, HSPA4L, ZNF140, NOP2, DOK6, SLC12A6, PLEK, HDAC8, RNF182, FOXP1, SMAD2, RPS21, ZMYM5, GRPEL1, NUBP2, KDM6B, USP36, NDUFA13, COMMD5, FEM1A, CDH11, ACTC1, RPLP1, RNF31, ACTR6, DEGS1, PLCL2, AGPS, NCF1, PTER, CHMP4B, TRAF2, TUT1, TNFAIP6, RPL35, LSM14B, RELA, RPS6KA1, ACADS, ZNF787, ANKRD26, PSMD6, ZNF334, PNMA1, WDR74, BDKRB2, MRPL20, CMTM3, BCL2L1, ATR, NDUFS7, RTRAF, ERCC4, PPT1, WDR13, OGFR, PSMC3, TMTC3, TRAFD1, ZFP62, COL17A1, WDR55, RMDN1, RTP4, STAT2, DNAJC1, TMEM219, SIGMAR1, PRXL2C, CAPN10, TMEM203, HPD, ATF4, TXNL4B, CAVIN1, TMEM187, TTBK2, MCRS1, TGM2, PIP4P1, PEPD, PARP12, FAM3A, NFE2L1, MICOS13, ENO1, TIGD4, TNIP1, CEP290, PFKFB1, PCBP1, EIF4G3, BCL7C, IL23A, SGK1, EDF1, RSAD2, ZNF184, DOCK5, GSDMA, AAR2, CAPG, RBX1, PCM1, CNTRL, CCDC88A, NAPEPLD, CRY2, PKM, LLGL1, NDUFA9, TIMM10B, PRIM1, PPP4C, COPZ1, SPARC, PIK3R1, POLR3F, UBE2Q1, RHBDL2, STOML2, WDR19, MYBL2, FBXL17, ROMO1, PGAP3, PABIR1, CYTH4, DRC2, GCN1, SPIDR, CCDC184, SELENOF, B2M, MED28, MRPL12, IFT74, FKBP1A, ALYREF, DUOX1, TESK1, CD55, BPTF, ELN, SLC26A2, ABHD12, PGLS, POMGNT1, DHX33, VPS13A, MARCHF2, PHF14, PQBP1, IDH3G, ZDHHC17, BFAR, ZBTB33, RRP8, DPEP2NB, APEX1, MIDN, NCAPG2, PRICKLE1, CCL24, PYY, FHDC1, ARHGAP35, SART1, ARPC2, FXYD6, PSMB4, ARPC1A, UTRN, RBM33, RANGAP1, MBIP, NFKBIE, QTRT1, FMO4, RPL36, CKB, TAF10, ATP1A1, PLAUR, AAMP, STARD5, MLLT10, CDC14A, CDK9, MAP3K11, RNF144B, ABCD3, DAXX, KCNC3, TNFRSF21, FCGR2B, ATOX1, ARF6, SYNE2, RPS5, SRSF9, PARP4, IKZF1, TRAPPC1, CXCL16, UCK2, HCLS1, MYD88, ESRRG, PTGS2, UNC93B1, CNTF, ARHGEF10L, WDR47, GLMN, PPIL1, EXOSC6, ZFAND3, TMEM259, CHD9, KRTAP29-1, COMMD6, ABRAXAS1, ELAC1, ESYT2, UBE2S, NSL1, MYO5A, PARP15, BAZ2B, MANF, CDK5RAP2, TAGAP, RPS19BP1, KHNYN, ARMC5, MMADHC, PRG3, TMEM11, KCNK15, NR1H2, SEC13, HSPD1, AKAP10, ECT2, PHF3, PTGES, CCDC186, BSG, EMC8, JUND, TXNDC12, SNRPA, ITPKC, TMEM9B, CMTR1, SNX11, FBXL4, FAM135A, PRR14L, ATP5MG, PHACTR1, BUB1B, MAPK8, EFR3B, IL1B, THOC5, HMBS, MEA1, DKKL1, FBXL20, PMVK, S100A6, CAD, UPP1, MCM8, CDC37, DHCR7, TNFSF10, PHB2, NET1, RBM4, RAB11FIP2, KCTD17, CNP, EGR3, ALDH3A2, FECH, STIP1, RUFY2, NR3C2, MCC, RASAL2, METRNL, ZSCAN16, SELENOS, TUBB4B, NEIL1, STN1, YIPF2, ULK4, PFN1, MCM2, CTSB, LRCH4, TGM6, MSH3, HELZ2, NT5E, ARID2, UNC13B, BST2, LIMD2, TEN1, HSP90AB1, RPS3A, FOXC1, CCAR2, LPAR2, MPDU1, NEBL, SNRNP200, LAMB3, TMBIM1, ATP6V0E1, ZYG11B, AXDND1, TRPC1, MCRIP1, CHD4, RRAGA, ZNF622, GDE1, SAMM50, NAIF1, PHF5A, IFRD2, SLC16A12, SNX4, PRMT5, HGS, TSPAN13, CLCN5, MGLL, DNPH1, ELF3, GMDS, SREBF2, SSR3, ADRM1, TGFB1, TMED9, PLSCR3, SLC35B1, FGD6, CNPY3, FMC1, CDIPT, MOCS3, EFHD2, COPS8, CD2BP2, NCOA5, PYCR3, SHFL, LFNG, NOP53, PHB1, GSTM3, ZNF283, FBXO48, TTC4, DDX23, GRK5, PSMA7, HTATSF1, ZNFX1, TAOK2, FSCN1, PRXL2B, DAZAP1, RSL1D1, ZFAND4, GLDN, PALM2AKAP2, ARSD, RGL1, USP5, ATP5MF, CRYBG1, SLC61A1, THBD, POMP, PARP11, PSMB7, BIN1, ZC3H12A, TMSB4X, OAS2, HOOK3, BBS2, MSRA, PSMC4, ATP5F1D, PWWP2A, DOP1A, PARG, TMEM260, FLT3, RNF144A, HSPBAP1, COQ8B, TMEM150B, ESCO2, PBK, MLF2, STAT1, HDLBP, EEF1G, DERPC, UBR1, SUPT3H, DDX24, KXD1, LGALS1, POLRMT, TMEM120A, PSPC1, INTS8, NFIB, ZC3H4, ARF1, SH2B3, ZNF644, NFKBID, EHBP1, ZNF703, BCL2L11, FIG4, SAE1, GET4, FCER1G, PRSS23, ZNF292, RBM38, SLC35B2, LRRFIP1, NPM3, TSPAN16, FBL, SLC39A7, ZMYM4, HERC1, RNH1, PES1, ADAM22, PEX1, ZNF593, HEY2, DYNC2I1, ZYX, SHPRH, ZDHHC18, CNNM2, AUP1, BTG2, ACTR3, SERTAD1, STK11, NCOA1, LTB, RHBDF2, CD38, SIVA1, GJD4, MSN, ICAM1, IKBKE, DLG1, NR1H3, OSBPL6, TMEM245, AP1S1, SLC49A3, STMP1, GATD1, ARSJ, RPL3, PPM1G, HMG20B, NAA10, VAT1, RHOG, ABCF1, RBM26, AEBP2, ZNF236, BANF1, BRD10, ADA, KTN1, GUSB, CD83, ETV5, SLC39A1, ELOB, PSENEN, IL27RA, FLII, TREX1, TAP1, FAM217B, RPL37A, CTU2, RCL1, ZNF624, SPIRE1, RPGRIP1L, IQSEC3, PURA, ODR4, UFSP2, LLPH, GRK3, IDE, UBA52, SH3BP2, GANAB, PALS1, RBM42, FAM89B, MRPL15, DCAF12, PDCD6, MAU2, NSMCE4A, DDIT4, ABCF2, NUCB2
Column: 41467_2025_64004_MOESM3_ESM.xlsx-Supplementary_Data_1a-Supplementary_Data_1_Differential_gene_expression_in_whole_blood_before_and_after_vaccination

Paper: PMC12494954
